Paper: PMC9067148
Gene lists read by software from the paper's tables and supplementary files (Rummagene). Names were converted to human gene symbols, whatever the organism studied; row order is not kept.

Column: MOL2-16-1857-s002.docx-3-Table_S4_The_list_of_predictive_miR-181a_target_genes; MOL2-16-1857-s001.docx-3-Table_S4_The_list_of_predictive_miR-181a_target_genes
Caption: and grew, suggesting that the tumorspheres reliably acquired cancer stemness during their formation. (Fig. **S1**)  Fig. S1. The expression of OCT4 in breast cancer tumorspheres. Fig. S2. The expression levels of miRNAs upregulated in MDA‐MB‐231 tumorspheres between normal and TNBC tissues. Fig. S3. The expression of cancer stem cell properties of breast cancer tumorspheres. Fig. S4. miR‐181a expression in MDA‐MB‐231 and MDA‐MB‐231/A cells. Fig. S5. The specificity of miR‐181a inhibitor on breast cancer cells. Fig. S6. The expression of miR‐181a and autophagy target genes in breast cancer tumorspheres. Fig. S7. The effect of miR‐181a inhibition on the viability of MDA‐MB‐231/A cells. Fig. S8. The effects of curcumin on autophagy flux and cancer stemness of TNBC cells. Fig. S9. The effects of ATG5 overexpression or rapamycin treatment on autophagy flux and tumorsphere of MDA‐MB‐231/A cells. Fig. S10. Protein expression of autophagy and stemness marker in miR181a KO MDA‐MB‐231/A cells  Click here for additional data file
Genes (11): ATG12 ATG16L1 ATG5 BAG1 ATG7 ATG2B BCL2 ATG10 ARSB BIRC5 BID

Column: MOL2-16-1857-s002.docx-3-Table_S4_The_list_of_predictive_miR-181a_target_genes_1; MOL2-16-1857-s001.docx-3-Table_S4_The_list_of_predictive_miR-181a_target_genes_1
Genes (11): CASP1 CD46 BNIP3 DNAJB1 DIRAS3 DLC1 CALCOCO2 CDKN1B BIRC6 CANX CHMP2B

Column: MOL2-16-1857-s002.docx-3-Table_S4_The_list_of_predictive_miR-181a_target_genes_2; MOL2-16-1857-s001.docx-3-Table_S4_The_list_of_predictive_miR-181a_target_genes_2
Genes (11): FOS HIF1A GOPC GRID1 DRAM1 HSPA5 ERO1A EIF2AK2 FAS IFNG FKBP1A

Column: MOL2-16-1857-s002.docx-3-Table_S4_The_list_of_predictive_miR-181a_target_genes_3; MOL2-16-1857-s001.docx-3-Table_S4_The_list_of_predictive_miR-181a_target_genes_3
Genes (11): MYC KLHL24 NCKAP1 ITGA3 ITGA6 RUBCN MAPK1 LAMP2 MBTPS2 MAPK8 NPC1

Column: MOL2-16-1857-s002.docx-3-Table_S4_The_list_of_predictive_miR-181a_target_genes_4; MOL2-16-1857-s001.docx-3-Table_S4_The_list_of_predictive_miR-181a_target_genes_4
Genes (11): PIK3C3 PRKAB1 PTK6 NRG1 PTEN RAB11A PRKN RAB33B NRG3 RAB1A PRKCD

Column: MOL2-16-1857-s002.docx-3-Table_S4_The_list_of_predictive_miR-181a_target_genes_5; MOL2-16-1857-s001.docx-3-Table_S4_The_list_of_predictive_miR-181a_target_genes_5
Genes (11): SERPINA1 ULK2 ULK1 RPS6KB1 SH3GLB1 UVRAG RB1 SIRT1 TP63 WDFY3 ULK3
